Paper: PMC4275163
Gene lists read by software from the paper's tables and supplementary files (Rummagene). Names were converted to human gene symbols, whatever the organism studied; row order is not kept.

Column: pmed.1001770.s015.docx-0-Transcription_Factor
Caption: and discovered strong over-representation of five transcription factors, NOTCH1, STAT3, PDX1, TP53, and RELA (**Table S4**)  Transcription factors activated in HIR gene expression signature.(DOCX)  Click here for additional data file
Genes (5): STAT3, NOTCH1, TP53, PDX1, RELA

Column: pmed.1001770.s012.docx-0-Gene_Symbol
Caption: unique genes (the HIR signature) was significantly altered in all three datasets (Figure 1; **Table S1**)  Genes in the HIR signature.(DOCX)  Click here for additional data file
Genes (222): GLIPR2, GRAMD4, SERTAD1, SNIP1, TIA1, SOCS1, IER3, ALB, SGMS2, NHSL1, SINHCAF, TM4SF1, C15orf40, PHLDA2, SOD2, STK17A, TIPARP, ADM, AGPAT3, NAMPT, CCDC93, ZKSCAN1, S100A10, CDC37L1, NOLC1, SOCS3, ARHGEF5, BTG3, KDM6B, ATF3, PPP1R18, TEF, MAP1LC3B, LRRC37A2, MIDEAS, CDK6, ZNF260, MAP2K3, CSRNP1, RIPK2, KLF15, EPHA2, MXD1, NIP7, LDLR, TNFRSF1A, ZNF573, GADD45B, PTPN1, JUND, YRDC, ICAM1, RLIM, PNRC1, PELI1, TNFAIP3, ZNF226, BIRC3, UBE4B, ZBTB43, ZBTB21, PHAF1, TGFB3, TBC1D13, PLK3, KLHDC10, ZC3H12A, CCNL1, CSNK1D, HIF1AN, DUSP5, TNKS, MCL1, CEBPD, F11R, KRT18, KLF2, DCUN1D1, CCL4, RIPK4, C14orf132, PPP1R15A, SPRY2, TJP2, TGIF1, DDI2, IRF1, ADO, ARID5B, GIMAP8, FCN1, BCL3, TRMT1L, JUN, ZNF658, RTP3, CBR4, ERCC4, IL1RN, CYP4A11, MAPRE1, PRXL2C, PIM1, SDC4, SYNE3, C5AR1, ARL4C, ZFP36L2, TSC22D1, PRKAB2, BHLHE40, IDH1, USP36, MYADM, CREM, SAXO6, ETS2, PPRC1, ODC1, PLK2, NCOA7, RALGDS, SLC40A1, BAG3, VCAN, ELF3, THBS1, ZBTB44, C2orf68, TSC22D2, RPL37A, EIF4A1, TNFRSF12A, TENT5C, BCL6, VMP1, SLC2A14, RMDN2, TMEM260, FAM168A, ADAMTS1, SPSB1, FPR1, OARD1, JUNB, NOCT, SERPINE1, PLAUR, PIM3, PTPRJ, IGIP, WEE1, CMTM4, NR2F2, DUSP6, CASP4, JMJD6, MAFF, WWC1, CCL20, B3GNT5, G0S2, SERPINB1, MYC, MAFK, DHODH, ZNF410, IL15RA, PRUNE1, B4GALT5, CDKN1A, AKAP12, EHD4, NUFIP2, PLEKHO2, SGK1, GPR183, JOSD1, TRAF4, EMP1, SERPINB9, RASD1, MS4A6A, COQ10B, SLC20A1, PURA, FOSL2, ZFP36, SENP5, ITPKC, GNA13, SERPINB8, MAP3K14, DDX21, MPHOSPH9, ZNF84, H3-3A, MREG, NOP58, SRGN, PTPRF, HSPA1B, SLC2A3, IL33R, ZFP62, WTAP, ZBED8, PGPEP1, TENT5A, RGS2, F11, TNFRSF10D, CBX1, RGCC, MAP1LC3B2, NXT1, RND1, PHLDA1, ARL5B, CDC42EP1, FOSL1, SPIDR
